Paper: PMC12259881
Source: Rummagene, which extracts columns of genes from supplementary tables. Genes are given as human symbols even where the study used another organism, and not in the table's order.

Column: 41598_2025_10200_MOESM2_ESM.xlsx-T2D-14-Symbol; 41598_2025_10200_MOESM2_ESM.xlsx-SA-14-Name; 41598_2025_10200_MOESM3_ESM.xlsx-T2D-Symbol; 41598_2025_10200_MOESM3_ESM.xlsx-SA-Name
Genes (14): ALDH6A1 ARL4C BDH1 C5AR1 CDKN2C CHST15 CKB EHHADH FGF9 HYAL1 LDHA MLXIPL PTPRC TSLP

Column: 41598_2025_10200_MOESM4_ESM.xlsx-T2D-Symbol
Genes (7): ARL4C BDH1 C5AR1 CDKN2C FGF9 LDHA TSLP

Column: 41598_2025_10200_MOESM4_ESM.xlsx-SA-Symbol
Genes (6): BDH1 CKB EHHADH FGF9 LDHA PTPRC
